Paper: PMC4573573
Source: Rummagene, which extracts columns of genes from supplementary tables. Genes are given as human symbols even where the study used another organism, and not in the table's order.

Column: microarrays-04-00287.nxml--Gene_Name
Caption: gene was consider (this information was obtained from [50]). This information is listed in **Table 3**  Selected genes localizationHIPK1NUCKS1SMG7CRABP2S100A14HNRNPA3LRPPRCMTHFD2SMC4ATP2CRPN1MAP4COX17C5orf22PIK3R1BUD31PRSS2SNTG1RAD21SSX1GRIA3PFDN4CASP1PLCE1ICOSLGGADD45GSMARCA2TSPO
Genes (28): ATP2C1, BUD31, C5orf22, CASP1, COX17, CRABP2, GADD45GIP1, GRIA3, HIPK1, HNRNPA3, ICOSLG, LRPPRC, MAP4, MTHFD2, NUCKS1, PFDN4, PIK3R1, PLCE1, PRSS2, RAD21, RPN1, S100A14, SMARCA2, SMC4, SMG7, SNTG1, SSX1, TSPO

Column: microarrays-04-00287.nxml--Gene
Genes (27): BUD31, C5orf22, CASP1, COX17, CRABP2, GADD45G, GRIA3, HIPK1, HNRNPA3, ICOSLG, LRPPRC, MAP4, MTHFD2, NUCKS1, PFDN4, PIK3R1, PLCE1, PRSS2, RAD21, RPN1, S100A14, SMARCA2, SMC4, SMG7, SNTG1, SSX1, TSPO
